Source: Rummagene, which extracts columns of genes from supplementary tables. Genes are given as human symbols even where the study used another organism, and not in the table's order.

Genes (36): INAVA, TRIM21, MAP3K14, FAS, TLR4, TLR2, FIBP, IL6, FCGR2A, TNFRSF1B, RIPK1, TLR10, CCDC88B, IL17A, IL1RN, OSM, LY96, IL23R, TRAF3IP2, RSPO3, OSMR, CARD14, IFNGR2, ADAM17, TRIB1, CNTN5, ATG16L1, IL17F, TNFAIP3, IL10, TNFRSF1A, IL17RA, MST1, GNA12, FCGR3A, NFIL3
Column: goaa070_supplementary_materials.docx-0-Gene
Caption: genes, IGg Fc-receptor family genes. The characteristics of all tag SNPs are shown in **Supplementary Table 1**  Click here for additional data file

Genes (33): IL17A, MAP3K14, IL1RN, TNFRSF1A, TNFRSF1B, OSMR, TLR2, TLR4, NFIL3, RSPO3, LY96, IL6, CARD14, TRIM21, TRIB1, CNTN5, RIPK1, TLR10, IL10, TNFAIP3, IL17F, INAVA, FAS, IL23R, IFNGR2, CCDC88B, ATG16L1, FCGR2A, TRAF3IP2, FCGR3A, MST1, OSM, GNA12
Column: goaa070_supplementary_materials.docx-2-Gene
Caption: genes, IGg Fc-receptor family genes. The characteristics of all tag SNPs are shown in **Supplementary Table 1**  Click here for additional data file

Genes (34): NFIL3, IL17RA, TNFRSF1A, TNFAIP3, IL10, TRIB1, OSMR, FAS, LY96, TLR2, IFNGR2, IL17F, CNTN5, OSM, CARD14, FCGR2A, IL23R, FCGR3A, TNFRSF1B, CCDC88B, IL1RN, IL17A, ATG16L1, MST1, RSPO3, MAP3K14, TRIM21, TRAF3IP2, INAVA, RIPK1, IL6, TLR4, TLR10, GNA12
Column: goaa070_supplementary_materials.docx-3-Gene
Caption: genes, IGg Fc-receptor family genes. The characteristics of all tag SNPs are shown in **Supplementary Table 1**  Click here for additional data file

Genes (22): MAP3K14, IL6, MST1, LY96, TRIB1, TNFRSF1A, IL17F, IFNGR2, FIBP, RSPO3, TRAF3IP2, GNA12, ADAM17, IL1RN, TNFRSF1B, TLR4, CNTN5, IL23R, TLR2, FAS, NFIL3, IL17A
Column: goaa070_supplementary_materials.docx-4-Gene
Caption: genes, IGg Fc-receptor family genes. The characteristics of all tag SNPs are shown in **Supplementary Table 1**  Click here for additional data file

Paper: PMC8560039
